Paper: PMC2797758
Source: Rummagene, which extracts columns of genes from supplementary tables. Genes are given as human symbols even where the study used another organism, and not in the table's order.

Column: v1.xml-Table_1-Locusname
Genes (8): AHI1, ARL13B, CC2D2A, CEP290, INPP5E, NPHP1, RPGRIP1L, TMEM67

Column: v1.xml-Table_1-Genesymbol
Genes (7): AHI1, ARL13B, CC2D2A, CEP290, INPP5E, NPHP1, RPGRIP1L
